Paper: PMC11859129
Gene lists read by software from the paper's tables and supplementary files (Rummagene). Names were converted to human gene symbols, whatever the organism studied; row order is not kept.

Column: pharmaceutics-17-00193.nxml-Table_2-Formulations
Genes (10): F8, F3, F10, F2, F9, F11, F7, ATP5PF, F5, F12
